Gene lists read by software from the paper's tables and supplementary files (Rummagene). Names were converted to human gene symbols, whatever the organism studied; row order is not kept.

Genes (20): AGAP2, ATP2B2, CACNB3, CDK6, CPLX2, CRTC2, FLNB, GRIN2B, KCNJ6, KSR2, PAK6, PPP1R12B, PRKCA, PTCH1, SEMA4G, SLC8A1, SYNGAP1, THRA, VAMP2, VPS37D
Column: ijmsv17p0664.nxml--Crucial_Target_Gene
Caption: potassium channel 2 (KCNJ6), and Complexin-2 (CPLX2) were the most crucial target genes (Table **3**)  Crucial and hub target genes in the miRNA-target network (degree >4)CPLX2GRIN2BKCNJ6KSR2SYNGAP1THRAAGAP2PTCH1SEMA4GVAMP2CDK6CRTC2PAK6PRKCAATP2B2CACNB3FLNBPPP1R12BSLC8A1VPS37D

Paper: PMC7085209
